Paper: PMC10189934
Source: Rummagene, which extracts columns of genes from supplementary tables. Genes are given as human symbols even where the study used another organism, and not in the table's order.

Column: 12931_2023_2421_MOESM1_ESM.docx-0-Target_Gene
Caption: supplement. The primers used in quantitative real-time PCR analysis were listed in Additional file **1**  Additional file 1: Additional methods. Table S1. The list of primer sequences for target genes utilized in quantitative real-time PCR analysis. Figure S1. Related to Fig. 1. Figure S2. Related to Fig. 1. Figure S3. Related to Fig. 2. Figure S4. Related to Fig. 2
Genes (9): MIOX SLC2A13 ISYNA1 SLC5A3 INPP4A IMPA2 CDIPT SLC5A11 TBP
